Paper: PMC9730279
Gene lists read by software from the paper's tables and supplementary files (Rummagene). Names were converted to human gene symbols, whatever the organism studied; row order is not kept.

Column: Table4.XLS-Sheet1-Unnamed_1
Caption: Click here for additional data file
Genes (167): CIMAP1A, PDX1, DNAH1, POU2F2, TP63, PLCD4, DCST1, PARP6, UGT3A1, GPR21, MYC, TTLL3, MAX, SPIB, BRCA1, SMG9, ABHD8, PILRB, ZFHX2, DCST2, CSNK1G2, DUSP1, CREB1, GATA3, WDTC1, TXNDC2, CEBPB, CHD5, EGR1, NFYA, CIMAP1C, TEKT4, FHAD1, P2RX3, NR2E3, GARIN5B, BAP1, PRPH, C20orf173, BPI, FBXO24, CPA5, PRRX2, SF3A1, SPMAP2, ARSA, ARID3A, SREBF1, MUC1, USF2, TEAD1, CFAP184, APBB3, SREBF2, PRDM1, ACTN3, NKX3-2, OR2H1, HSF1, DOC2A, TSKS, CCDC33, TFAP2A, GATA2, NFKB1, FOXD1, ARNT, JUN, NKX3-1, SLC4A11, ELF5, NT5C1B, HEATR9, PRKCZ, NR3C1, TP53, SMIM21, ELK4, KLF5, SNX2, NR4A2, ANKRD53, ELK1, EN1, SP1, NKX2-5, CPB1, FER1L6, PPARG, YY1, FOXC1, FOXF2, MYB, SLFNL1, NFIC, STAC3, REC8, ANTXRL, SOX5, FOXL1, TBL3, SPATA31E1, IZUMO2, KIF17, ZNF354C, FER1L5, RUNX2, FAM187B, CLPB, NFATC2, JUND, CCDC116, ZNF474, FOXA1, MMEL1, ZNF683, HOXA5, RELA, NSUN4, USF1, NR2C2, FAM163A, TTLL10, NRF1, VWA3A, RUNDC3A, E2F6, STAT1, TAS2R50, UBL4B, NADSYN1, WSCD1, TRIM42, SRF, CYP2C8, ELL, NOBOX, FOS, ATXN2L, MTFR1L, STAT3, RSPH4A, IQCF2, TFAP2C, INPP1, CCER1, HNF4A, SOX10, HINFP, IL1RN, DOT1L, ATP1A4, HIPK4, CNTN2, ZNRF4, IRF2, TMEM95, ESR1, NR2F1, DUS1L, SLC36A3, MEF2A, PAX2, RUNX1, E2F1, CATSPER4, GLT6D1
